Paper: PMC4332150
Source: Rummagene, which extracts columns of genes from supplementary tables. Genes are given as human symbols even where the study used another organism, and not in the table's order.

Column: msb0011-0775-sd6.xlsx-Sheet1-Bait_TF
Caption: the tagged proteins were localized as previously reported (Supplementary Fig S1A and summarized in **Supplementary Table S2**)
Genes (55): FOXP1, MEF2A, FOXP2, FOXP3, PPARG, STAT3, FOXC1, FOXD4, FOXI2, FOXD3, FOXL1, FOXK2, FOXP4, FOXA3, NFATC1, FOXK1, FOXA1, TCF4, FOXL2, RBPJ, SMAD4, FOXM1, FOXB1, FOXF1, FOXO4, FOXJ2, FOXE1, FOXO3, GLI1, FOXR1, IRF3, ATF6, MYC, FOXN1, FOXA2, FOXJ3, CREB1, FOXH1, FOXQ1, FOXN2, FOXG1, FOXJ1, ETS1, FOXO6, TP53, FOXR2, FOXN3, FOS, FOXS1, TEAD2, FOXC2, FOXO1, JUN, FOXI1, MAX

Column: msb0011-0775-sd5.xlsx-Signalling_Pathways-TFs_used_as_baits_in_our_study
Caption: We performed TAP/MS analyses for total 56 TFs (**Supplementary Table S1**)
Genes (11): PPARG, ETS1, TEAD2, STAT3, CREB1, GLI1, ATF6, NFATC1, TCF4, SMAD4, RBPJ

Column: msb0011-0775-sd5.xlsx-Diseases-Bait_TF
Caption: We performed TAP/MS analyses for total 56 TFs (**Supplementary Table S1**)
Genes (23): MYC, JUN, SMAD4, MEF2A, IRF3, STAT3, MAX, TEAD2, FOXA1, FOS, NFKB1, FOXP1, GLI1, PPARG, CREB1, ATF6, FOXO1, RBPJ, NFATC1, ETS1, FOXM1, TP53, TCF4

Column: msb0011-0775-sd5.xlsx-Mean_Expression_in_293T_Cells-Bait; msb0011-0775-sd10.xlsx-HCIP-Bait
Caption: We performed TAP/MS analyses for total 56 TFs (**Supplementary Table S1**)
Genes (54): FOXD3, PPARG, FOXM1, FOXN2, TEAD2, FOXI1, RBPJ, FOXO1, FOXS1, FOXK2, TP53, MYC, FOXJ3, CREB1, FOXO6, FOXE1, FOXB1, FOXP1, FOXD4, FOXK1, GLI1, FOXL1, FOXH1, FOXA2, FOXL2, MAX, FOXJ2, FOXJ1, FOXQ1, FOXP3, MEF2A, FOXC2, IRF3, FOXA3, FOS, FOXP2, FOXO4, FOXR2, FOXG1, ETS1, FOXF1, STAT3, FOXN3, FOXP4, FOXO3, JUN, FOXI2, FOXR1, ATF6, FOXC1, NFATC1, TCF4, FOXA1, FOXN1

Column: msb0011-0775-sd14.xlsx-Pathway_Enrichment-Bait
Caption: pathway analysis to identify the new biological insights of baits indicated by their HCIPs (**Supplementary Table S10**)
Genes (54): FOXJ1, PPARG, FOXE1, FOXO3, FOS, FOXJ2, FOXA3, FOXR2, FOXM1, FOXK2, NFATC1, FOXC1, SMAD4, FOXH1, FOXA2, ATF6, FOXD3, RBPJ, FOXB1, FOXL2, FOXK1, FOXN1, FOXI1, MEF2A, TP53, FOXN2, FOXA1, FOXR1, FOXG1, FOXP4, FOXF1, FOXD4, FOXS1, FOXO1, CREB1, FOXJ3, FOXP3, FOXO6, ETS1, MYC, FOXO4, FOXQ1, FOXP1, GLI1, IRF3, FOXC2, TCF4, FOXI2, TEAD2, MAX, JUN, STAT3, FOXL1, FOXN3

Column: msb0011-0775-sd16.xlsx-NFkB1-Prey_Gene_Symbol
Caption: pathway. For instance, we repeated our NF-κB1 purifications and were able to obtain RELB (**Supplementary Table S12**)
Genes (222): PIP, HK1, BSG, VIM, RELB, UBA52, DDX17, SEH1L, RBBP8NL, TUBB3, HNRNPK, RPS4X, HPRT1, AZGP1, TOMM22, SLF1, SNRPB, TFAM, RELA, LRPPRC, ACACA, TARDBP, CDSN, RBMXL2, FKBP8, TXN, PRPS1, SLC1A5, VAPA, CKAP5, RPL11, DDX39A, LMNB1, PSMD2, TUBA1C, NSUN2, A2ML1, SYPL2, HNRNPA2B1, ATP5F1B, TUBB4B, H2BC3, AHSA1, PDHB, VARS1, ATP5F1C, HOXC8, PKM, MRPS31, SLC25A3, EIF4A1, RPS3, RAD50, PCCA, SEMG2, VAPB, SLC25A5, SBSN, UBE2L3, CCT3, PCMT1, H2AC1, SPAG9, HSP90AB1, KPNA2, ENO1, SSR1, DBT, HSPA6, ATAD3A, RBMX, ELAVL1, DHRS7B, ICA1, TUBA1A, HSPA8, APRT, TUBB4A, PSMC2, SLC25A13, ANXA2, HSD17B8, HSPD1, H1-1, FBL, PFKP, FARSA, PRDX1, RPS15A, H1-0, HSPA1A, HNRNPH1, TRIM72, ARF4, HNRNPU, LRRIQ4, NSDHL, SEMG1, H1-2, TUBG1, OAT, STXBP4, PC, H1-5, DPM1, CEP162, ADSL, PRPH, ALPI, PTPRF, SYNCRIP, NPM1, ANKHD1, RAN, SLC25A4, CHD3, TUBB2A, GAPDH, RACK1, SLC25A12, SLC25A6, VTN, ACTA2, EEF1A1, SFXN1, ALDH5A1, PDHA1, TNIP2, H2BC1, PSMC3, ISG15, CDK1, COPB2, CAT, JCHAIN, RUVBL2, DDX21, SLC25A22, FRMD8, PRSS1, EEF1G, RPS14, ALOX12B, REL, HNRNPM, RMC1, TNIP1, AIFM1, INA, TUBB, RPS18, ACTB, HSPA5, GGCT, PCBP1, ACTBL2, CCT2, DIRAS2, RPS28, IMPDH2, HPF1, PRKDC, PARP1, ETFA, MTHFD1, RUVBL1, IRS4, TUBB1, CHUK, H4C1, HIF1AN, GNAS, ANKRD24, TUFM, EEF1D, TRAP1, MAP3K8, NPEPPS, TCP1, CEP112, SCLT1, MCCC2, MSH2, DNAJC7, SLC25A10, PRSS3, TUBA1B, IGF2BP1, GMPPA, RPS10, TTF2, ATP5F1A, ANXA1, HSPA2, MCM7, NDUFA10, CFAP73, PCBP2, NAV3, UQCRC2, SPRR1A, NFKB2, NAGK, PRDX2, BLMH, IKBKG, PRPSAP2, AURKA, RIF1, RPS3A, ATP1A1, HSPA9, PCCB, CFL1, H2AC4, NFKB1, RPS16, PGCKA1, TUBA4A, MCCC1, HSPA1L, EPHA5

Column: msb0011-0775.nxml--Prey
Caption: hoped to identify the corresponding bait proteins. We conducted reverse purifications for MAX-associated protein L3MBTL**2**  Summary of reciprocal purifications resultsL3MBTL2KDM1FBXO42ATF1HMGA1ZNF131NFIXNFATC2
Genes (8): ATF1, JUN, L3MBTL2, ATF3, CREB1, E2F6, FOXK2, HOXD13

Column: msb0011-0775.nxml--Prey_1
Genes (8): HMGA1, ATF1, NFATC2, ZBTB35, NFIX, FBXO42, KDM1A, L3MBTL2

Column: msb0011-0775-sd15.xlsx-Overall-BAIT; msb0011-0775-sd15.xlsx-Mutation-BAIT; msb0011-0775-sd15.xlsx-Amplification_of_Deletion-BAIT
Caption: and the analysis of alteration of HCIPs of each bait in multiple cancer databases (**Supplementary Table S11**)
Genes (56): RBPJ, FOXG1, FOXJ1, FOXP1, FOXL1, FOXS1, FOXK1, FOXI1, FOXD3, FOXL2, MEF2A, GLI1, FOXA2, FOXR2, FOXC2, FOXB1, FOXA1, FOXD4, MAX, MYC, NFKB1, IRF3, FOXO1, NFATC1, STAT3, FOXH1, FOXN2, FOXO6, FOXR1, FOXN1, JUN, FOXK2, FOXF1, FOS, PPARG, FOXP4, FOXO4, ETS1, CREB1, FOXC1, TEAD2, FOXP3, FOXP2, FOXJ3, FOXQ1, SMAD4, ATF6, FOXJ2, FOXE1, FOXN3, TP53, FOXI2, FOXA3, FOXM1, TCF4, FOXO3

Column: msb0011-0775-sd11.xlsx-Sheet1-Prey
Genes (88): ZMYM3, AGTPBP1, CHD4, PDS5A, PHKA2, USP47, RXRA, H2AC7, RXRB, NFIX, COP1, ETS1, RB1, JUN, CREB1, CHEK2, DECR1, SAP30, TP53BP1, BLTP3A, PPARG, SMARCA5, ZBTB35, ATF3, TBL1XR1, ATF1, PSME3IP1, BRMS1, H2BC1, STK40, BAP1, RBL2, GLI1, NCOR1, SORT1, JUND, NFATC1, TRO, HDAC5, FOXK1, BRMS1L, ASMTL, ANKRD17, H3-4, SAP130, MEF2C, UBR4, VARS1, SNX9, SUDS3, KIAA0513, ATF7, RBL1, FOXD1, NFIA, MEF2A, FOXD3, MEF2B, AGGF1, SMARCC2, SIN3A, REV3L, FOXN1, LRWD1, NFIL3, IRF3, C5orf24, CREM, SUFU, NFIC, TBC1D4, ATF6, PPP2R2D, DVL2, ZBTB21, SMARCA4, FOXC1, KANK2, CABIN1, MEF2D, ORC2, STAT3, GPS2, KIF4A, HOXA10, ORC5, ING2, ARID4B

Column: msb0011-0775-sd10.xlsx-HCIP-Prey
Caption: as HCIPs: 1,423 of which from chromatin fractions and 733 from soluble fractions (Table1, **Supplementary Table S6**)
Genes (823): ZBTB40, LIN54, ING1, CHSY1, CUL9, RFX3, ZEB2, FXR1, CTBP2, E2F6, IARS1, PSME3IP1, TBL1X, CBFA2T3, PBX2, TEAD2, NR2F1, PHKA2, FOXD1, FLYWCH1, HNRNPL, ALX4, MEF2B, NCOR2, RBL1, MBD2, EIF5B, BHLHA15, KANSL2, CDC27, JDP2, TRIB1, HOXB9, FOXR1, CMSS1, SMARCB1, COPG1, RFX2, PSMB4, SMG5, SKP2, MEF2A, DARS1, USP47, HOXC13, HNRNPUL2, GSDMA, TP53BP1, FOXD3, GOPC, NOTCH1, LRP1, ELP3, NUP205, ZNF326, MYBL2, DDX52, SEPSECS, PBX1, ATF7, PLOD2, THUMPD1, TCF4, CABIN1, SMARCC1, MYCN, ACOT7, MYO9B, APOA2, IFT74, MBD1, ID4, ZC3H11A, WASF2, DNAJC9, EIF4G1, SLMAP, BEND4, ATP2B3, NPAS3, CYFIP2, ORC2, HSPA14, ACTL6A, KIF7, SIN3B, PKM, CHAF1A, HDAC6, IQGAP2, LENG9, CTNND1, FOXM1, BRMS1, GTF3C5, YY1, NUP98, IFRD1, ALB, RANGAP1, KPNA6, POU2F1, NOL9, ZNF598, MSH3, ARMC6, TAF9, PPARG, PKP1, STAG1, BAP1, SMAD4, MECP2, FOXB1, PATZ1, AGTPBP1, COX7A2, NFIL3, SPIDR, XPO7, GSTP1, SETD7, FOXK2, TLE3, EP400, SORL1, ATF2, TOP2A, ORC3, WDR18, TAF10, PER1, ZNF268, MORC2, EEF1D, MDM2, THRAP3, CFDP1, KPNA5, CTH, DDX39A, SF3A3, OBI1, MTERF1, RIF1, SNX17, SENP3, CDK20, CEBPB, POGZ, NKX2-5, HCFC1, RPA2, H2BC1, RTCA, L3MBTL3, NOC2L, YEATS4, TRO, KANSL3, SMARCAD1, RCC1, NDUFV2, SART1, RNASEL, NFIX, CUL1, KIFBP, IARS2, ESRP2, UTP14A, TNIP2, NSF, FOXF2, NOVA1, NEMP1, EYA4, STAT1, TPM2, MACROH2A2, GK, TBC1D32, NOTCH3, FOXI2, WDR55, CRYAB, AGGF1, POLE, CDX2, TSHZ1, TNIP1, NFIA, PSMD8, LARP7, PPP1R12A, PFKL, GATAD2A, BMS1, ARHGAP10, FNBP1L, VARS1, TBX2, FOXQ1, TGM1, C5orf24, DMKN, SACM1L, SIN3A, INTS3, HMGA1, E4F1, BPTF, AARS2, FBXO11, ID1, MGME1, LIN37, SMC2, NFKB1, POU2F2, MRPL3, PARS2, TWIST1, HK2, MRPS30, LACTB, BLTP3A, NOTCH2, KIF27, FRMPD1, NDUFA11, GBF1, KTN1, TEX36, GABPA, PRPF8, CCAR2, FOXO1, LDB1, NKX6-1, LRWD1, SKP1, SETX, CIC, SMARCA5, KDM5A, NCAPD3, CREBBP, NOP14, GATAD2B, ARNT, ECT2, TCF24, DYRK1A, CTNNB1, EP300, FOXO6, ZMYND8, KPNA1, REL, CPOX, MRPL24, MYH7, TOMM70, DCUN1D5, FAM120A, NFXL1, ING3, HMGXB4, SMC1A, DHFR, SAMD1, DRAP1, CREM, FIP1L1, FOXG1, TRIP12, LIN9, RAD50, PAXX, CDKL1, FOSB, FOXN3, FOXC1, ESYT1, PLEKHG4, TMED1, TP53, HIPK1, SERPINB3, TOMM40, PA2G4, MAD1L1, MRPL20, TCF12, MOV10, FNBP1, FBXO42, BLM, CRACD, CAMSAP1, NFIC, MGA, SMAD2, PAX3, NIT2, FBXW5, PRPF31, ZBTB35, GTF3C2, RBL2, CCDC15, DCAKD, NCAPD2, ID3, TRMT1L, TFCP2, NHEJ1, ABCF3, TFAP2A, BANP, HSD17B8, MEAF6, EBF3, OGT, MYL9, NHP2, FOXN2, ZFR, FBXW11, FAAP100, FOXJ2, SAP30L, GLYR1, CHI3L2, TMF1, HDAC5, JUNB, ANKRD52, DEK, SYMPK, MRPL27, RECQL4, LRRFIP2, PBX3, SNRNP200, CFAP20, DUSP9, SMARCA1, JUND, SALL1, KIT, EIF2AK3, MRPL21, NFKB2, TPX2, PUM1, TRMT2A, DARS2, COP1, ACLY, TFAP4, ALLC, ZNF644, NR2C2, HELLS, HOXD13, PHF21A, RXRB, NCKAP1, ANAPC7, MAPK9, IKBIP, MRPL51, DES, PARG, KIAA0513, ARL8B, FOXI1, CKAP5, TRRAP, PANK4, RALY, RBM26, TRAPPC13, SYNGR3, MCRS1, HMGA2, HOXA10, RB1, APOD, MYH10, ANAPC1, CMTR1, CDK11A, PELP1, CENPO, MYEF2, TBL1XR1, NFKBIA, MNT, MEF2D, EPC2, BAZ1A, ARHGEF2, ZMYM4, RNASEH1, NUP160, NKRF, SF3A1, IRF3, GSE1, HMG20B, CASZ1, NFYA, HAND1, NCOA2, ZIC2, FEN1, NSDHL, NSUN4, CSTA, COG5, UBR5, LMNB2, MRPS18A, HOXB13, RMDN3, CHD1L, MTMR1, SMC3, ING2, SIX1, NCAPH, JMJD1C, BACC1, SALL2, KDM2A, EPC1, FBXW8, MAP1B, PDS5A, GADD45GIP1, GLI1, GTSE1, ZNF148, MRE11, MXI1, NCAPG, FOXS1, ZNF536, PRPF39, FOXO3B, ZBTB2, NR3C1, DLX5, LIG4, MXD4, TUBB8, MCM4, SNX33, TFDP1, USP28, POLR2A, ATP2B1, AP5Z1, TAF5L, UBE4A, RINT1, KHSRP, RBMX, CHD4, SMAD3, TBC1D4, BBX, ID2, SMARCA4, SPEN, BATF3, SIM2, AHCY, PRDM6, GAA, SRPK2, DPY30, SIX5, NME1, ITGB1, FOXP2, NRF1, MEN1, NUP85, DACH1, FUBP3, WDHD1, DCP1A, ATF6, ZBTB37, PSIP1, IRF2, OBSL1, PLA2G4A, MRPL50, METTL13, MRPL45, WIZ, KIF2C, CUL7, KIF22, UBR2, TACO1, TTF1, PPP6R1, ABCB7, ATF3, MDM4, SUFU, NCOR1, FOXL2, MECOM, HUWE1, HEXIM2, MAP7D1, DYNC1H1, H3-4, GPS2, USO1, A2ML1, KANK2, STAG2, POMGNT2, TRPS1, FOXJ1, MMS19, PHF23, TLE1, FOXD4, RUNX1T1, ARID3B, ATF1, SNX2, CUX1, DMAP1, SATB1, ANKRD17, FOXA2, UBR4, ORC5, PHF20L1, NR2F6, RBBP5, GTF3C1, ADNP, CHEK2, NFATC1, CPSF2, NACC2, TCERG1, CPS1, KDM5C, FOXL1, SGF29, YTHDC1, ZBTB34, ASXL1, WWTR1, ZNF143, ANKRD20A1, KIF4A, ZBTB10, DLX1, PRDM10, NUP133, ETS1, LGALS3BP, AKAP8, MRPL38, PSMA5, ABI2, DCTN1, SF3B2, WASF1, SFMBT1, PNKP, TIMM8B, UTP20, BCAS3, PRDM15, FOXF1, SMC4, LRRC41, BRMS1L, KANSL1, FARSB, UBP1, GLO1, FASN, PHKG2, TOP3B, SH2B1, RFX1, UTP6, MORF4L2, MAGT1, MAPKAPK3, MDN1, QRICH1, STAT3, COPA, TRIM24, FOS, FOXP1, TM9SF3, FOXA3, FOXD4L1, STOM, TRIM3, FOXP4, TBP, NUP107, DHX16, RRBP1, SMAD9, INTS12, RECQL, TTLL7, ARID3A, SUGP2, GTF3C3, UQCRC1, TLE4, P4HA1, NOVA2, SMARCC2, MEF2C, SATB2, SCRIB, ADAR, GPHN, FOXH1, PCGF6, VRK3, WDR47, MYL12B, TRIM29, MTPAP, ARMC8, RPA3, NBR1, RITA1, ASXL2, SMARCAL1, TXNDC5, SSU72, XRCC1, WDR70, RELA, REV3L, KBTBD7, USP11, WAPL, ORC4, KDM1B, CBFA2T2, FOSL2, IFT81, NDUFV1, HIC2, DNTTIP1, ANKRD28, STK40, TBL1Y, UFL1, MAML1, LIG3, SORT1, BEND3, ADGRL2, DSP, SLX9, CCDC59, MRGBP, HK3, PITX2, RBPJ, TEX10, H2AC7, SLC4A7, SMARCE1, SNX9, MAP2K3, SART3, NRAS, ABI1, CREB1, NFATC2, MBTD1, DEPDC1, LARS1, SMPD4, MAP7D3, FOXO4, ZBTB33, ARID4A, SAP130, FOXN1, GAPVD1, ZMYM2, MEIS1, TPR, MAX, NISCH, H2BC11, ABHD10, SKI, P3H4, POLRMT, NOP9, DDX24, ESYT2, ANKHD1, TRIM27, TOR3A, IRF9, ERAL1, ZCWPW1, UQCRFS1, ZFHX4, ESS2, ECPAS, MYO1A, CENPB, HEATR1, KIF5B, L3MBTL2, JUN, NFYC, FHL1, HRNR, CHSY3, PUF60, PPP2R2D, RRAS2, TPM1, RSRC2, PRC1, HIRA, NACC1, MACROH2A1, SIX4, BRD8, HDAC2, TOP2B, FOXJ3, WRNIP1, NFATC4, ZMYM3, CREB5, AGL, RBM22, TRIM33, MRPL18, SAP30, PRRC2C, SH3TC1, USF2, SF3B1, PES1, ASH2L, NELFCD, KDM1A, ARID4B, RANBP2, ACSL4, YARS1, IFT56, ALYREF, ASMTL, STRBP, NR2F2, NFATC2IP, FOXC2, DVL2, SKIL, HERC5, QSER1, FOXK1, KLF16, LDB2, SLU7, KAT5, FOXP3, SUDS3, ZBTB21, BTAF1, MYC, RXRA, EMSY, PARP2, BARX1, CCDC86, POP1, GATA4, CHAF1B, ISL1, RCBTB1, NAA40, GTF3C4, FLNC, FOXA1, RPL21, FOXR2, XYLT1, PUSL1, LARP1, CGGBP1, RNF2, UBA7, TTF2, BTRC, MCM6, FOXE1, PI4KA

Column: msb0011-0775-sd13.xlsx-JUN-Prey_Gene_Symbol
Caption: the endogenous situation, we further conducted endogenous JUN purifications in chromatin and soluble fractions (**Supplementary Table S9**)
Genes (1048): UFL1, RPS27L, IARS1, NUP155, PGAM1, VN1R5, XPNPEP3, ISOC1, PCBP1, RPL14, NXF1, CSNK2A2, PSMD11, HADHB, CCT7, PES1, CCNB1, EWSR1, MCM2, PRPF4, RO60, CSTB, AP2B1, YME1L1, WARS1, MT-CO2, TUBB4A, MAP4, AFG2B, SERPINH1, LUC7L2, TOMM20, PSMA6, ILF3, RRP12, HSPA1A, MAP4K4, THOC2, RRBP1, ZC3H15, XRN2, EIF2B4, HNRNPU, FLNC, LRPPRC, LCP1, CFL1, HNRNPF, NARS1, HNRNPA2B1, RARS1, PWP2, ARL1, NPM1, RACK1, H1-10, CKMT1A, HYOU1, CORO1C, UBAP2L, RBM39, CKAP4, MICU2, MAPK1, MRPS5, MRPS26, SRSF5, IGF2BP3, DKC1, KPNB1, HNRNPC, EIF3L, RPL11, DDX49, LYAR, ANXA11, MCM5, DDX31, NEFM, LARP4B, ZC3HAV1, CKAP5, PYM1, MCCC2, PDK3, LUC7L3, STIP1, RPL26L1, GRPEL1, HNRNPM, CKB, SPTLC1, U2AF2, AP2A1, EPB41L3, RPA1, ATP5F1A, RPL5, UPF3B, VASP, HSPA2, PSMD12, PPP1CC, LAP3, CCT6A, FARSA, DDX54, KIFC1, YWHAQ, AHCYL1, FEN1, PSMC1, WDR5, SMC4, PTCD3, GMPS, MGST2, ZYX, YTHDF2, DDB1, HSP90B1, DHX36, RAB33B, NLE1, RUVBL1, DCTN1, TRIM25, SRSF6, CSNK2B, SRSF7, RPLP1, EIF2B5, VDAC2, RPS7, AHCY, MRPS18A, SART3, PARP1, RANBP1, SF3B2, GPI, SF3B4, TFIP11, APEX1, VPS35, MRPL58, TMED10, PHAX, H2BC1, ILKAP, ZNF207, DHX9, RTCB, DBT, SRSF1, AMOT, PCMTD1, NDUFA9, PPIAL4A, CMSS1, ILF2, GLDC, TRMT1L, TRMT6, SNRPB2, U2SURP, ADAR, NDUFA6, RPS3, ATP5F1C, MRPL22, LDHA, PCMT1, AIMP2, FAU, PRDX2, TES, DDX47, DDX6, EIF3F, RBM28, VARS1, GFPT1, MRPL2, JUND, CCT5, SEC23A, H3-4, RPN2, SRSF10, ELOB, ATP2A2, CPNE2, PSMD6, RFC2, PURA, PLK1, MYH14, GPX4, DDX17, PSMC4, GART, HNRNPH2, RPL22, SYNE2, CHTOP, DPM1, RPS12, RPL38, PSMA4, HNRNPL, LUC7L, SNRPB, SHMT2, RPL18A, LETM1, RPL7L1, EIF2B1, PCNA, ETF1, BLTP3A, RBM17, KIFAP3, RPF2, TPM1, MYO1C, ELP1, SRP68, DDX56, ACAA1, SLC22A5, RPS2, SRSF11, HACD3, CFAP20, SART1, NAA50, RPL7A, SFXN1, PRPF19, MRPL40, BUB3, GTPBP4, CSNK1A1, TERF2IP, IBA57, DCTN2, HNRNPK, PHB2, HADHA, EZR, VDAC1, H4C1, ZC3H7B, FASN, COPA, PHF6, G3BP1, AGAP3, TARS2, EEF2, EIF4G1, UFM1, DHX8, HIC2, MRPS22, HSPH1, FAHD1, USP39, DNAJC7, EXOSC2, PDCD11, GSR, EPRS1, SSBP1, PFN1, PRPH, DCAF6, LETMD1, RPS19, ARK2N, EIF2S3B, FHOD1, HSD17B11, PABPC4, SEC24C, DHX16, RBMX, PTBP2, MNMIP1, HERC5, GNB1L, MDH2, ARSJ, NMT1, RAB1A, RPS4X, YWHAZ, XRCC5, RPS8, TOP2A, ATP5F1B, HEATR3, CDK12, ETFA, RPS6, RPS3A, ATAD3B, GOT2, DDX50, RPL13A, RPS25, RPL36A, SF3A1, KIF5B, XPOT, WDR82, POLR1C, EXOSC3, SMCHD1, MYBBP1A, PIP4K2A, POLDIP3, KHSRP, IMPDH2, SRSF2, SIRT1, SLC32A1, LSM12, NSUN5, EIF5, HNRNPUL2, MYH10, SEMG1, PUF60, SLC25A13, RPL28, CSNK2A1, DLD, AP3B1, GYS2, HSPD1, CAPRIN1, RPL10, XPO1, NCBP1, ATXN2, RPL3, PRIM2, CCT4, HSPA8, SRSF4, ANKHD1, DDX5, MRPS7, RPL8, DIS3, RFC5, EIF2S1, PSMA2, DHX29, LIG3, CAPZB, HSPA4, NRDC, CCT2, CAND1, EFTUD2, PRKAR2A, NDUFS8, GTF2I, SNRPD1, MRPL1, RPL27A, DYNC1H1, TSR1, RPL35, EIF2S3, EEF1E1, PDIA6, EIF3A, USP10, MRPS2, ACTR1A, GDI2, SRPRB, UBA52, ABCF2, SERBP1, NBR1, FXR2, FRG1, RPS13, MAGT1, MRPL18, RTCA, PSMA7, AP2M1, ATP6V1E1, KTN1, EIF3D, TRIM33, SNX1, MTAP, PSMD4, RPS16, H2AC4, RPS17, SLC25A3, PHB1, CHAF1B, MRPL38, SGPL1, TIMM50, RPL10L, DIMT1, ALPI, HNRNPA1, UPF1, DHRS7B, ACLY, GYS1, RRP1, KPNA3, PSMB6, ZC3HAV1L, PMPCB, LARP1, CLIC1, ACAD11, RPL29, RPS20, MRPS14, ARF1, RBM34, EPB41L5, SMU1, DDOST, HDLBP, RBBP4, TMEM214, RBM4B, SLC25A6, AHSA1, PRPF8, ADRM1, YWHAB, MPP1, LRRC47, KHDRBS1, VCP, ADSL, PRRC2B, RPS28, SND1, OLA1, DYNC1I2, EIF4A1, RPL23A, G3BP2, PPP1CA, ARPC4, TARDBP, CMAS, XRN1, PELO, PSMC6, TOP1, RAD18, PSMC3, NIFK, HNRNPAB, SPTAN1, MRPS18B, EXOSC10, HSD17B10, NDUFS3, CBR1, TPM3, P4HB, SCFD1, SLC25A12, TMLHE, IMMT, SF3A3, XRCC6, NOM1, PTPN1, ATP1A1, RAB10, GRWD1, RNGTT, EIF5A, YBX1, NELFB, DDX21, ACTN1, RRS1, CAMK2D, MTHFD1, TRMT61A, CCDC47, TRIM28, SMAP1, RPS9, UMPS, NOMO1, AFG3L2, RPS23, RPL24, CPSF3, COPB1, MTPAP, EIF6, LBR, TP53, PRPS1, UBE2O, RPL31, DLST, NOC4L, PPIB, ABCE1, UQCRC2, LRP5, YTHDC2, CDK11A, ALDH1B1, CRKL, GTF3C5, PRKDC, RTRAF, SSB, HCFC1, RPSA, RPL26, C1orf35, TKT, SLC3A2, RFC1, NOP2, YWHAE, ASNS, ARHGDIA, TMPO, GNL3, MRPL15, NPEPPS, HSPA4L, UBA1, EIF2AK2, ATF3, MRPS35, EGLN1, RCC2, PSMD14, RPS15A, TUFM, C1QBP, HNRNPDL, CSNK1A1L, MYL6, CREB5, MRPL4, DARS1, MYL6B, EXOSC6, FHL1, SAR1A, PGAM5, SNRPD3, UBE2L3, DLAT, RPS29, ERI3, IGF2BP1, HNRNPA0, EIF3B, DAZAP1, FBXO22, PRPSAP1, FMR1, POP7, ANXA2, PLS1, PHGDH, H2AC1, ALYREF, RPS14, RAN, POLR2E, AK2, CA2, SARS2, RRP1B, WDR45B, TCP1, PPP1R12A, GDI1, TIMM23B, IK, NAT10, MYL12A, ADD1, SRPK2, CDC42, PPP2R2A, ALDH7A1, PRSS3, NUDC, SNRPA1, RBM27, TUBGCP2, KIF5A, TUBB, PLRG1, NAP1L4, TBL3, DHX15, ARIH1, PSMD13, RPL9, NOSIP, MOGS, ALDH2, VAPB, CPSF2, NOP58, FXR1, RUVBL2, RPP30, NOC3L, DDX20, BRCA1, NOP56, GPATCH11, TBL2, HAT1, SNRNP200, RORC, DES, CALR, MRPS34, GCN1, RPL23, RPL12, NDUFV2, STRAP, SLC25A4, PABPC1, VAPA, RPL34, IRS4, LDHB, HNRNPH1, KIF2A, SNX6, ISG20L2, CUL4A, MRPS15, IMP3, SYNCRIP, RPL13, GNB1, PPP1CB, ERLIN1, SF3B1, EIF3C, PAICS, TUBB4B, PRMT5, FOSB, RPL37A, UPF2, LRRC59, IPO9, SRSF3, HSPA14, MRI1, DDX41, BCAS2, GAPDH, TUBA1A, CRLF3, ATAD3A, RPL30, EXD2, FTSJ3, DDRGK1, CSRP2, POLDIP2, LSG1, SLC25A5, DNAJC9, FBL, IPO8, NAP1L1, CLTC, EEF1G, COPS4, PPM1G, RPL35A, PSMB4, TSLIG3A, COPG1, RPS11, SF1, MRPS9, WDR83, NUCLEOLIN, SRSF9, PRDX1, SUPT16H, MSI1, INA, ZFR, CHCHD3, MTDH, TRIP12, PGK1, SNRPD2, TRMT2A, CPSF7, CALD1, MTHFD1L, EIF3E, AASDHPPT, PYCR1, PABPN1, CAP1, NONO, DHX30, GSTP1, IDH3B, MAP1B, RPS5, RBM4, PA2G4, MTA1, OAT, NMD3, GABARAPL2, PSMD1, DDX1, HSPA6, RPLP0, ACTB, RPL21, EEF1D, BRIX1, FLNA, PRDX3, PRMT1, TFB1M, MEF2A, PSPC1, SLC25A1, ACSL3, ACADM, RPL15, EIF2S2, CIRBP, NOP9, TMEM109, RPL6, SRP72, CWF19L1, EMG1, LANCL1, ARCN1, PWP1, VTN, DRG1, RAB11FIP1, TRAP1, MAGED2, PRMT3, CNOT1, TUBA1B, MRE11, DDX24, HSDL2, PDIA3, H2BC3, H1-2, SSR4, PPIA, LRRC40, CCT3, PSMB1, TUBB3, MRPL37, GFM2, ATF2, NUDT21, H1-1, MYH9, RPS24, ABCD3, POLRMT, ST13, RPL4, ABCF1, EIF2A, MB21D2, GEMIN4, JUN, TARS3, HSP90AA1, DNAJC13, CYC1, RBM14, RECQL, KPNA2, FARSB, MRPS31, WDR18, NACA, HNRNPR, RPS15, DDX23, MSH2, LARP4, CAD, PSMD3, FKBP8, SFPQ, CSDE1, RFC3, USP7, HNRNPD, LARP7, ACTA2, MRPL19, SRRT, MTREX, CACYBP, PSMD7, RFC4, RANBP9, SDHB, EBNA1BP2, DDX18, FUS, GABARAP, NSUN2, TALDO1, ADD3, ECH1, ANKRD17, TBR1, HNRNPA1L2, HNRNPUL1, TRA2B, HSPA9, MRPS27, RPS6KB2, ALDH18A1, HSP90AB1, ATP2A1, RNH1, ZNF768, CAPZA1, PPP2R1A, GLUD1, HNRNPA3, HNRNPCL1, CTNNBL1, TUBB1, SLC4A1AP, EXOSC8, FIGNL1, ZNF326, TXNDC5, PDHX, CCT8, SRBD1, MYLK, COPB2, SLC25A11, CKAP2, SRPRA, AP2S1, MATR3, MAP7D1, STIM1, ATP6V1B1, HNRNPH3, DHX37, TERF2, EIF4A3, RPL7, PSMB5, RPL17, WDR36, COPS2, DYNC2H1, RPL36, KARS1, PRPF40A, MRPL39, LARS1, EEF1B2, TCERG1, EXOSC7, YBX3, CSE1L, SLC1A5, RPS10, HPRT1, DDX46, SDHA, TFCP2, ATF7, RPS18, STON2, PPAN, PSMB3, FKBP4, CHLSN, ERLIN2, SHMT1, EIF2B3, GTPBP1, TEX10, DDX52, TBC1D4, PKM, PPP2CA, TUBA4A, DNAJB1, DDX3X, TMCO1, PRKCSH, TARS1, BYSL, MCTS1, ENO1, ARGLU1, DNAJA3, CPSF6, PDHB, SSRP1, HSPA5, NEMF, ELAVL1, GOLGA2, EXOC4, FOXRED1, STAU1, HDAC1, PSMC5, ALDOA, FHL3, KRR1, MYO6, SNRNP70, DDX27, GTF3C1, PSME4, HP1BP3, MRPS33, TFRC, CUL5, AIMP1, AP1B1, SNAP91, IKBIP, UBE2M, YTHDF1, FLII, TUBB2A, IDH2, HSPA1L, PCBP2, RPS26, EIF5B, CANX, SSR3, PSMC2, DNMT1, MRPL46, ATP5PB, EEF1A1, SCAF8, WDR3, GTSE1, EIF3M, HMMR, ANKRD42, RPL10A, NIPSNAP2, MCM3, RPL27, RPN1, IQGAP1, SLC33A1, DAP3, MRS2, PSMD2, HSD17B4, ATP5PO, KRI1, VIM, RSL1D1, TSLIG3B, SRPK1, CC2D1A, SNW1, RAC1, MYH11, MCM7, AFDN, AIFM1, IGF2BP2, CDC73, MTHFR, CPOX, CSNK1D, PRPF31, RPLP2, MRPS11, POP1, H1-0, SMC2, PTBP1, TUBB6, CDC5L, CDC37, YARS2, RPUSD3, RPL19, MOV10, SMAD2, EXOSC9, SF3B3, RPL18, DDX39A, PCMTD2, PRPF6, PRDX6, AP3M1, STOML2, MDH1, GEMIN5, MAP1A, TUBB2B, SLC25A19
